Paper: PMC6814827
Source: Rummagene, which extracts columns of genes from supplementary tables. Genes are given as human symbols even where the study used another organism, and not in the table's order.

Column: 41598_2019_51981_MOESM2_ESM.xlsx-Table_S3_Fusion_Support-FromGene
Caption: Using RNA sequencing data, we also identified two in-frame gene fusions (Tables **S2**)  Supplementary Tables
Genes (22): LMNA, DYNC1LI2, TPD52, FNDC3B, CLDN15, ITFG1, PPP2CA, MED24, ANKRD13C, SMAP1, PPP1R12A, ERBB2, RARA, SH3PXD2B, VPS37B, COTL1, NUCB1, DDOST, ADAP1, TBCD, BORCS5, PPP4R1

Column: 41598_2019_51981_MOESM2_ESM.xlsx-Table_S3_Fusion_Support-ToGene
Caption: Using RNA sequencing data, we also identified two in-frame gene fusions (Tables **S2**)  Supplementary Tables
Genes (26): PPP1R15A, DENR, FIS1, SEPTIN8, RET, BLVRB, FAM135A, TOP2A, DUSP10, MED24, CARMIL1, SERPINB6, RBM4, ORMDL3, DNAI4, CSRP2, EBPL, TAB1, ASPSCR1, TMEM119, ZCCHC4, NTRK1, HP1BP3, SHROOM1, GSDMB, MSL1

Column: 41598_2019_51981_MOESM2_ESM.xlsx-Table_S5_ERBB2_TCGA_Fusions-3_Fusion_Gene
Caption: Using RNA sequencing data, we also identified two in-frame gene fusions (Tables **S2**)  Supplementary Tables
Genes (14): IKZF3, CDK12, WIPF2, TCAP, JUP, ZAN, PPP1R1B, SLC29A3, CTTN, ABI3, PGAP3, CNIH4, TATDN1, NARS2
